Paper: PMC10203046
Source: Rummagene, which extracts columns of genes from supplementary tables. Genes are given as human symbols even where the study used another organism, and not in the table's order.

Column: main.nxml--Gene_symbol
Caption: (www.omim.org),5 more than expected by chance (Fisher’s exact test p < 1.18 × 10−6, **Table 2**)  Intersect of OMIM genes with genome-wide screening dataGeneANKRD11length: ▼30DYNC1I2length: ns30EZH2GNASlength: ▼,29 short limbs19PRKAR1Alength: short limbs21PTCH1length: ▼17,18PTPN11length: ▼23,24RBPJRPL13RPS28length: ns; Dickinson et al.30RUNX2length: ns; Dickinson et al.30; shortened limbs; Rashid et al.20SOX9length: ▼; Yap et al.27TRPS1length: ns; Dickinson et al.30; shortened limbs; Wuelling et al.28
Genes (158): ACLY, ACTR2, ACVR1, AFDN, ALDH2, ANKRD11, APC, ARHGEF11, ARNT, ARRB2, ATP2B1, ATP5F1A, ATP6V0E1, ATP6V1E1, BAMBI, BBC3, BMPR1A, BMPR2, BPTF, BRD2, BRD4, BTBD7, BYSL, CBFB, CCM2, CD200, CDYL, CHD8, CIC, COMMD5, COMMD6, COP1, CPLANE2, CSDE1, CSNK2B, CTBP1, CTCF, CTDNEP1, DBR1, DCP2, DCUN1D3, DDX27, DET1, DNAJC13, DOT1L, DYNC1I2, DYNC2I2, EDC4, EED, EIF2B2, EIF2S1, EIF3H, EIF4E2, EMSY, EPHA2, EZH2, FARSA, FKBP1A, FOXC1, FUZ, GCN1, GEMIN5, GNAS, GSK3B, GTF2H2, HCFC2, HDAC5, HNRNPC, HOXA11, IFT172, IFT52, IFT54, IFT57, IRF2, ISCU, KDM1A, KDM2A, KIF3B, KPNB1, KRIT1, LEMD3, LGR4, LOXL1, LPAR1, LRP6, MASTL, MED12, MED26, METTL14, MIB1, MTF2, MTMR3, MYH9, NAA30, NEDD4, NFIC, NIP7, NRP2, NSF, NUDT21, PAK1IP1, PAX9, PDCD10, PFDN5, PHF12, PIAS1, PIBF1, PLAGL1, PPP2R5D, PRKAR1A, PRMT1, PRPF19, PSMA6, PSMC4, PSMD14, PTBP1, PTCH1, PTPN11, RAB39B, RALGAPB, RBPJ, RIOK1, RPL13, RPL37, RPS2, RPS28, RPS3, RUNX2, RUVBL2, SEC61B, SETD5, SMAD6, SMC2, SMURF2, SNRPE, SOX6, SOX9, STRAP, SUFU, SUV39H1, SUZ12, SWI5, TFAP4, TP53, TRAF3, TRPS1, TSC2, UBA52, UNC5B, UROD, UTP4, VHL, VPS29, WASHC1, WDPCP, WDR70, YAP1, YWHAE

Column: main.nxml--Day_4
Genes (13): ANKRD11, DYNC1I2, EZH2, GNAS, PRKAR1A, PTCH1, PTPN11, RBPJ, RPL13, RPS28, RUNX2, SOX9, TRPS1
